Gene lists read by software from the paper's tables and supplementary files (Rummagene). Names were converted to human gene symbols, whatever the organism studied; row order is not kept.

Genes (19): FRRS1 IDH2 RPSA NHERF2 MEP1B PTMA KLK1 HAMP ALDH4A1 PRDX2 NEDD8 GLRX3 NR1I4 AADAT PSAP GOT2 GLO1 ELOC PCBD1
Column: PHY2-5-e13187.nxml--Short_name

Paper: PMC5371560
